Gene lists read by software from the paper's tables and supplementary files (Rummagene). Names were converted to human gene symbols, whatever the organism studied; row order is not kept.

Genes (358): ABCC4, ACP7, ACTA2, ACTG2, ADH5, ADRA1D, ADRA2C, AIFM2, AKIP1, ALDH2, ANAPC5, ARMCX1, ARMS2, ASB2, ASF1B, ATAD2, ATP5F1B, AURKA, AURKB, B4GALT3, BARD1, BIRC5, BMPER, BRCA1, BRCA2, BUB1B, C9orf85, CBX8, CCBE1, CCDC69, CCK, CCNB2, CCNE1, CCP110, CCT2, CDC20, CDC25A, CDC25B, CDCA3, CDCA8, CDK1, CDK4, CDKN1A, CDKN2A, CDKN2C, CDKN3, CENPE, CENPM, CES1, CHEK1, CHEK2, CIT, CKS1B, CKS2, CLIP2, CNN1, CNOT9, COL23A1, CPNE6, CRIP3, CSE1L, CSRP1, CTF1, CTPS1, CYP27A1, DCLRE1B, DCTPP1, DDX39A, DEPDC1, DES, DIAPH3, DLG4, DLGAP5, DNAJB5, DNMT1, DONSON, DPH2, DPT, DSCC1, DSTN, DUT, E2F8, EARS2, EDN3, EED, EFS, EIF1B, ENO2, EPHA10, EPHB1, EPHB6, ESPL1, EZH2, F10, FABP3, FAIM2, FAM107A, FAM117B, FAM124A, FASTKD4, FBLN1, FGFRL1, FLNA, FLYWCH1, FSTL3, FXYD6, GABRQ, GALNT9, GGPS1, GINS1, GINS3, GINS4, GNAL, GNG8, GNL2, GNL3, GPC1, GPX3, GRAMD1A, GRSF1, GSTM4, GSTM5, GYG2, H1-0, H2AX, H2AZ1, HABP4, HACD1, HAPLN2, HELLS, HMGA1, HMGB2, HMGB3, HMGXB3, HMMR, HNRNPD, HNRNPL, HOXC6, HPS1, HSPA9, HSPB8, IGSF1, IL36R, ILF2, ILF3, ISM2, ISYNA1, JAM3, JPH2, JPT1, KANK4, KCNMB1, KIF18B, KIF22, KIF2C, KIF4A, KPNA2, KRT32, KRT9, LGI3, LIG1, LMNB1, LMOD1, LTAP1, LUC7L3, LY6G6D, LYAR, LYNX1, MACIR, MAD2L1, MAPK3, MCM2, MCM3, MCM4, MCM5, MCM6, MCM7, MELK, MEN1, MGAT4B, MGLL, MKI67, MRAP2, MRE11, MSH2, MSMB, MSRA, MTX2, MXD3, MYBL2, MYC, MYH11, MYL9, MYZAP, NAP1L1, NASP, NBL1, NCAPD2, NDP, NDRG2, NECAB1, NLGN2, NONO, NOP56, NRDC, NRM, NUDT7, NUP107, NUP205, NXNL2, OPTC, ORC2, ORC6, OXSM, P2RX1, P2RX2, PA2G4, PAGE4, PAN2, PARD6G, PBXIP1, PCNA, PCSK2, PDLIM2, PDS5B, PENK, PFKP, PGM5, PGRMC1, PHF5A, PIPOX, PKD1, PLA2G5, PLAAT5, PLIN4, PLK1, PLK4, PNN, POLA2, POLD1, POLD2, POLD3, POLE, POLR2F, POLR3E, POP7, POPDC2, PPM1F, PPP1R12C, PPP1R1A, PRDM8, PROK1, PRPS1, PSMC3IP, PSMD6, PTGDS, PTTG1, PYGB, RACGAP1, RAD1, RAD21, RAD51AP1, RAN, RANBP1, RARS1, RASA4, RASL12, RBFOX3, RBM45, REPIN1, RFC2, RILPL1, RIPK2, RIPOR1, RNASEH2A, RND2, RNF149, RPA2, RPA3, RRM2, RSPO2, RUSC1, SBK1, SEL1L2, SH3BGRL, SH3RF2, SHMT1, SLBP, SLC12A8, SLC22A17, SLC25A17, SLC27A2, SLC2A4, SLC35E4, SLC5A8, SMARCA4, SMC4, SMC6, SMOC1, SPAG5, SPC24, SPC25, SRSF1, SRSF2, SRSF9, SSRP1, ST6GALNAC6, STMN1, STX1B, SUV39H1, SYNM, TACC3, TACR2, TBC1D30, TBX22, TCF19, TENT5B, TFG, TFRC, TIMELESS, TK1, TMEM158, TMEM240, TMPO, TNMD, TOP2A, TP53, TPM1, TPM2, TRA2B, TRAF7, TRIM45, TRIP13, TSPAN4, TUBB, TWNK, UBE2E1, UBE2S, UBE2T, UCN2, UNC13B, UNG, UTP18, VASP, VIT, VSIG2, VWA1, WDR90, WFS1, WNT5B, XPO1, YBX2, YEATS4, ZDHHC1, ZNF185, ZNF3, ZNF544, ZW10
Column: Table3.XLS-E2F-related_prognostic_genes-id
Caption: Click here for additional data file

Genes (106): ABCG4, ACP7, ADRA1D, ADRA2B, ADRB3, ALX3, APCDD1L, AQP5, ASTN1, AURKB, BIRC5, BRINP2, BUB1B, C1QL1, CA9, CAPZA3, CCBE1, CCK, CCN5, CDC20, CDKN2A, CENPM, CHRNA4, CLCNKB, CMTM5, CNTFR, COLEC10, CPNE6, CRYGD, CYP11A1, DLGAP5, DLX1, EDN3, EGFL6, EN2, EPHA10, EPHB1, ESPL1, EZH2, F7, FAM163A, FCRLB, GALNT9, GALR1, GATA5, HMGCLL1, HMMR, HOGA1, HOXC6, HPD, IGSF1, KANK4, KCNF1, KIF18B, KIF4A, KRT222, KRT9, LGI3, LGR6, LRCOL1, LRRTM1, LY6G6D, LY6G6F-LY6G6D, MAG, MAL, MELK, MKI67, MLC1, MPO, MXD3, MYBL2, NECAB1, NYAP1, OPTC, OR5K2, PCSK2, PENK, PHYHIPL, PLA2G2C, PLAAT5, PLK1, PMP2, PPP1R1A, QPRT, RBFOX3, RND2, RRM2, SLC1A6, SLC22A2, SLC5A8, SLC6A2, SLITRK2, SORCS3, SOSTDC1, SPC24, SPC25, STAC2, TAF7L, TBX22, TMEM108, TMIE, TNMD, TPPP2, UGT3A1, VIT, WFIKKN2
Column: Table3.XLS-DEGs-gene
Caption: Click here for additional data file

Genes (46): ACP7, ADRA1D, AURKB, BIRC5, BUB1B, CCBE1, CCK, CDC20, CDKN2A, CENPM, CPNE6, DLGAP5, EDN3, EPHA10, EPHB1, ESPL1, EZH2, GALNT9, HMMR, HOXC6, IGSF1, KANK4, KIF18B, KIF4A, KRT9, LGI3, LY6G6D, MKI67, MXD3, MYBL2, NECAB1, OPTC, PCSK2, PENK, PLAAT5, PLK1, PPP1R1A, RBFOX3, RND2, RRM2, SLC5A8, SPC24, SPC25, TBX22, TNMD, VIT
Column: Table3.XLS-47_candidate-MELK
Caption: Click here for additional data file

Genes (200): AK2, ANP32E, ASF1A, ASF1B, ATAD2, AURKA, AURKB, BARD1, BIRC5, BRCA1, BRCA2, BRMS1L, BUB1B, CBX5, CCNB2, CCNE1, CCP110, CDC20, CDC25A, CDC25B, CDCA3, CDCA8, CDK1, CDK4, CDKN1A, CDKN1B, CDKN2A, CDKN2C, CDKN3, CENPE, CENPM, CHEK1, CHEK2, CIT, CKS1B, CKS2, CNOT9, CSE1L, CTCF, CTPS1, DCK, DCLRE1B, DCTPP1, DDX39A, DEK, DEPDC1, DIAPH3, DLGAP5, DNMT1, DONSON, DSCC1, DUT, E2F8, EED, EIF2S1, ESPL1, EXOSC8, EZH2, FASTKD4, GINS1, GINS3, GINS4, GSPT1, H2AX, H2AZ1, HELLS, HMGA1, HMGB2, HMGB3, HMMR, HNRNPD, HUS1, ILF3, ING3, IPO7, JPT1, KIF18B, KIF22, KIF2C, KIF4A, KPNA2, LBR, LIG1, LMNB1, LUC7L3, LYAR, MAD2L1, MCM2, MCM3, MCM4, MCM5, MCM6, MCM7, MELK, MKI67, MLH1, MMS22L, MRE11, MSH2, MTHFD2, MXD3, MYBL2, MYC, NAA38, NAP1L1, NASP, NBN, NCAPD2, NME1, NOLC1, NOP56, NUDT21, NUP107, NUP153, NUP205, ORC2, ORC6, PA2G4, PAICS, PAN2, PCNA, PDS5B, PHF5A, PLK1, PLK4, PMS2, PNN, POLA2, POLD1, POLD2, POLD3, POLE, POLE4, POP7, PPM1D, PPP1R8, PRDX4, PRIM2, PRKDC, PRPS1, PSIP1, PSMC3IP, PTTG1, RACGAP1, RAD1, RAD21, RAD50, RAD51AP1, RAD51C, RAN, RANBP1, RBBP7, RFC1, RFC2, RFC3, RNASEH2A, RPA1, RPA2, RPA3, RRM2, SHMT1, SLBP, SMC1A, SMC3, SMC4, SMC6, SNRPB, SPAG5, SPC24, SPC25, SRSF1, SRSF2, SSRP1, STAG1, STMN1, SUV39H1, SYNCRIP, TACC3, TCF19, TFRC, TIMELESS, TIPIN, TK1, TMPO, TOP2A, TP53, TRA2B, TRIP13, TUBB, TUBG1, UBE2S, UBE2T, UBR7, UNG, USP1, WDR90, WEE1, XPO1, XRCC6, ZW10
Column: Table6.XLS-GSEA_E2F-SYMBOL
Caption: Click here for additional data file

Genes (112): AARS1, ABCD3, ACVR1B, ADGRG1, AHCYL1, AKR1C1, ARF4, ATP1A1, ATP5ME, B2M, BBLN, BTN3A1, C2, CBLB, CD24, CD44, CDH1, CFTR, CHIT1, CITED1, CNOT1, COASY, CRIPTO, CSNK1D, CTSA, CUL4B, CYB5B, CYP2A13, DDB1, DDR1, DDX27, DHX15, DNAJC7, DRG1, DUSP3, EEF1A1, FCGRT, FTH1, GAS6, GNAI2, GOLGA4, GPX2, GSE1, H3-3A, HADH, HIPK1, HMGN4, HRH1, IDH3G, IMPA2, IVNS1ABP, KDR, LAGE3, LAMP1, LYRM1, MARCHF6, MC1R, MGRN1, MPST, MRFAP1L1, MRPL12, NDUFB5, NDUFS6, NELFA, NFKB1, NUDC, PCK1, PDHB, PDXDC1, PHLDB1, PIP5K1B, POLR2K, PPID, PPP2R5A, PRKAG1, PRKCD, PROM1, PYGB, RAP1A, RBL2, REG1B, RERE, RPL13, RPL36A, RPL38, RPS13, RPS27, RRM1, RSRP1, SARS1, SEL1L3, SLC35A3, SLC75A1, SON, SREK1, SUMO4, SURF1, TERF2IP, TMEM115, TMEM63A, TNRC6B, TPR, TRIM33, TRIM44, UBE4B, USP10, USP4, VAMP7, WASHC2C, WDR1, XRCC5, ZBED1
Column: Table6.XLS-TCGA_E2F-SYMBOL
Caption: Click here for additional data file

Genes (191): ANP32E, ASF1A, ASF1B, AURKA, AURKB, BARD1, BIRC5, BRCA1, BRCA2, BRMS1L, BUB1B, CBX5, CCNB2, CCNE1, CCP110, CDC20, CDC25A, CDC25B, CDCA3, CDCA8, CDK1, CDK4, CDKN1A, CDKN1B, CDKN2A, CDKN2C, CDKN3, CENPE, CENPM, CHEK1, CHEK2, CIT, CKS1B, CKS2, CSE1L, CTCF, CTPS1, DCK, DCLRE1B, DCTPP1, DDX39A, DEK, DEPDC1, DIAPH3, DLGAP5, DNMT1, DSCC1, DUT, E2F8, EED, EIF2S1, ESPL1, EXOSC8, EZH2, FASTKD4, GINS1, GINS3, GINS4, GSPT1, HELLS, HMGA1, HMGB2, HMGB3, HMMR, HNRNPD, HUS1, ILF3, ING3, IPO7, KIF18B, KIF22, KIF2C, KIF4A, KPNA2, LBR, LIG1, LMNB1, LUC7L3, LYAR, MAD2L1, MCM2, MCM3, MCM4, MCM5, MCM6, MCM7, MELK, MKI67, MLH1, MMS22L, MSH2, MTHFD2, MXD3, MYBL2, MYC, NAA38, NAP1L1, NASP, NBN, NCAPD2, NME1, NOLC1, NOP56, NUDT21, NUP107, NUP153, NUP205, ORC2, ORC6, PA2G4, PAICS, PAN2, PCNA, PDS5B, PHF5A, PLK1, PLK4, PNN, POLA2, POLD1, POLD2, POLD3, POLE, POLE4, POP7, PPM1D, PPP1R8, PRDX4, PRIM2, PRKDC, PRPS1, PSIP1, PSMC3IP, PTTG1, RACGAP1, RAD1, RAD21, RAD50, RAD51AP1, RAD51C, RAN, RANBP1, RBBP7, RFC1, RFC2, RFC3, RNASEH2A, RPA1, RPA2, RPA3, RRM2, SHMT1, SLBP, SMC1A, SMC3, SMC4, SMC6, SNRPB, SPAG5, SPC24, SPC25, SRSF1, SRSF2, SSRP1, STAG1, STMN1, SUV39H1, SYNCRIP, TACC3, TCF19, TFRC, TIMELESS, TIPIN, TK1, TMPO, TOP2A, TP53, TRA2B, TRIP13, TUBB, TUBG1, UBE2S, UBE2T, UBR7, UNG, USP1, WDR90, WEE1, XPO1, XRCC6, ZW10
Column: Table6.XLS-ICGC_E2F-SYMBOL
Caption: Click here for additional data file

Genes (185): AK2, ANP32E, ASF1A, ATAD2, AURKA, AURKB, BARD1, BIRC5, BRCA1, BRCA2, BRMS1L, BUB1B, CBX5, CCNB2, CCNE1, CCP110, CDC20, CDC25A, CDC25B, CDCA3, CDCA8, CDK1, CDK4, CDKN1A, CDKN1B, CDKN2A, CDKN2C, CDKN3, CENPE, CENPM, CHEK1, CHEK2, CIT, CKS1B, CKS2, CSE1L, CTCF, CTPS1, DCK, DCLRE1B, DCTPP1, DDX39A, DEK, DEPDC1, DIAPH3, DLGAP5, DNMT1, DONSON, DSCC1, DUT, E2F8, EED, EIF2S1, ESPL1, EXOSC8, EZH2, FASTKD4, GINS1, GINS4, GSPT1, HELLS, HMGA1, HMGB2, HMGB3, HMMR, HNRNPD, HUS1, ILF3, ING3, IPO7, KIF18B, KIF22, KIF2C, KIF4A, LBR, LIG1, LMNB1, LUC7L3, LYAR, MAD2L1, MCM2, MCM3, MCM4, MCM6, MCM7, MKI67, MLH1, MSH2, MTHFD2, MXD3, MYBL2, MYC, NAA38, NAP1L1, NASP, NBN, NCAPD2, NME1, NOLC1, NOP56, NUDT21, NUP107, NUP153, NUP205, ORC2, ORC6, PA2G4, PAICS, PAN2, PCNA, PDS5B, PHF5A, PLK1, PLK4, PNN, POLA2, POLD1, POLD2, POLD3, POLE, POLE4, PPM1D, PPP1R8, PRDX4, PRIM2, PRKDC, PRPS1, PSIP1, PSMC3IP, PTTG1, RACGAP1, RAD1, RAD21, RAD50, RAD51AP1, RAD51C, RAN, RANBP1, RBBP7, RFC1, RFC2, RFC3, RNASEH2A, RPA1, RPA2, RPA3, RRM2, SHMT1, SLBP, SMC1A, SMC3, SMC4, SMC6, SNRPB, SPC24, SPC25, SRSF1, SRSF2, SSRP1, STAG1, STMN1, SYNCRIP, TACC3, TCF19, TFRC, TIMELESS, TIPIN, TK1, TMPO, TOP2A, TP53, TRA2B, TRIP13, TUBB, TUBG1, UBE2S, UBE2T, UBR7, UNG, USP1, WDR90, WEE1, XPO1, XRCC6, ZW10
Column: Table6.XLS-GEO_E2F-SYMBOL
Caption: Click here for additional data file

Genes (35): ANAPC7, ANGPTL2, APRT, ATP5F1E, CALR, CFL1, CLPTM1L, COX7C, CTNNB1, DYNLL1, ENO1, FXR1, GAPDH, GSTP1, HACD2, HSPA5, IFI6, MAD2L2, MRPL17, MRPS6, MX1, MYDGF, NDUFS3, PDCD5, PPP1R14B, RACK1, RPL38, RPN2, S100A10, SLC25A3, SQOR, TUBA1B, TUBB, UFM1, ZKSCAN8
Column: Table6.XLS-TCGA_docetaxel-SYMBOL
Caption: Click here for additional data file

Genes (801): AADACL4, ABCC4, ABCG4, ABHD10, ACAA2, ACKR1, ACOT9, ACP1, ACP7, ACTA2, ACTB, ACTG2, ACTMAP, ACTR3B, ADAMTS15, ADAMTSL5, ADD1, ADH5, ADRA1D, ADRA2B, ADRA2C, ADRB3, AFAP1L2, AHDC1, AIF1L, AIFM2, AKIP1, AKNAD1, ALDH18A1, ALDH2, ALG6, ALG8, ALX3, ANAPC5, ANKDD1B, ANKRD35, ANKRD53, ANXA6, APBB1, APCDD1L, APMAP, APOM, AQP5, ARHGAP1, ARHGEF10L, ARHGEF25, ARHGEF26, ARHGEF4, ARL4A, ARLN, ARMCX1, ARMS2, ARRB1, ARSI, ASB2, ASIP, ASTN1, ATP5F1B, ATP6V1G1, ATPAF1, B4GALNT1, B4GALT3, BCAS4, BCHE, BEGAIN, BEND5, BHLHA9, BMERB1, BMPER, BPHL, BPI, BRINP2, C12orf75, C16orf86, C1QL1, C1QL2, C1QTNF1, C1QTNF4, C1orf54, C1orf94, C22orf39, C2orf15, C3orf18, C9orf50, C9orf85, CA11, CA9, CABP1, CACNA1H, CALM1, CAMKK2, CANT1, CAPZA3, CAVIN1, CAVIN3, CBX8, CCBE1, CCDC102A, CCDC69, CCDC8, CCDC81, CCDC9B, CCK, CCL21, CCN5, CCT2, CCT8, CD248, CD59, CD99L2, CDH19, CDKN1C, CEND1, CES1, CFD, CHRDL2, CHRNA4, CHST12, CIAO2A, CIB2, CISD2, CLCNKB, CLDN5, CLEC3B, CLIP2, CLU, CMA1, CMTM5, CNN1, CNOT11, CNRIP1, CNTFR, COL13A1, COL23A1, COL6A2, COLEC10, COPG1, COPZ2, COX4I2, COX7A1, CPNE6, CPT2, CRIP3, CRYGD, CSPG4, CSRP1, CTF1, CTIF, CTSG, CUEDC1, CYB5R2, CYB5R3, CYP11A1, CYP27A1, CYS1, CYTL1, DACT3, DAP3, DAPK3, DBNDD2, DCAF11, DCAF6, DDX19B, DENND2A, DES, DGLUCY, DKK3, DKKL1, DLG4, DLX1, DMPK, DMWD, DNAAF2, DNAJB5, DNAJC15, DNASE1L1, DOK4, DOLPP1, DORIP1, DPAGT1, DPH2, DPT, DSTN, DTX3, DUSP15, DYSF, EARS2, ECRG4, EDN3, EFEMP2, EFHD1, EFS, EGFL6, EHBP1L1, EHD2, EIF1B, EIF2AK1, ELANE, EMILIN1, EMP3, EN2, ENO2, ENOPH1, EPCAM, EPHA10, EPHB1, EPHB6, ERP44, ESPNL, ESRP2, F10, F7, FABP3, FAIM2, FAM107A, FAM117B, FAM124A, FAM162B, FAM163A, FAM178B, FAM228A, FAM229B, FAM50B, FAM86B2, FANCF, FATE1, FBLN1, FBXL22, FBXO31, FCRLB, FEZ1, FEZ2, FGFR4, FGFRL1, FHIP2B, FHL3, FLNA, FLYWCH1, FOLH1, FOXA1, FOXD2, FST, FSTL3, FXYD1, FXYD6, GABARAPL1, GABRQ, GAL3ST3, GALNT9, GALR1, GATA5, GCK, GFRA3, GGPS1, GJC2, GLIS1, GNA11, GNAL, GNAZ, GNB5, GNG7, GNG8, GNL2, GNL3, GPC1, GPR37L1, GPR42, GPX3, GRAMD1A, GRID1, GRIK5, GRSF1, GSG1L, GSTM3, GSTM4, GSTM5, GYG2, GYPC, H1-0, H2BC15, H4C9, HABP4, HACD1, HAMP, HAPLN2, HAT1, HBA2, HDAC5, HDLBP, HHIPL1, HIPK4, HLCS, HMCN2, HMGCLL1, HMGXB3, HNRNPC, HNRNPL, HOGA1, HOXA7, HOXC6, HPD, HPS1, HSP90AB1, HSPA8, HSPA9, HSPB1, HSPB8, HTRA1, ICA1, ID4, IFI27L2, IGFBP4, IGFBP6, IGSF1, IL17B, IL17RE, IL36R, ILF2, INMT, ISCU, ISM2, ISYNA1, ITGA7, ITGB1BP2, ITM2C, ITPKA, JAM3, JPH2, JPT2, KANK4, KCNA5, KCNE4, KCNF1, KCNH2, KCNIP3, KCNJ8, KCNMB1, KCNQ4, KCTD11, KCTD17, KCTD2, KDELR2, KLF17, KLHL21, KLHL25, KRABD1, KRT14, KRT222, KRT32, KRT9, L1CAM, LACTB, LAMB2, LAPTM4A, LARP6, LASP1NB, LDHB, LEO1, LGALS1, LGALS3, LGI3, LGI4, LGR6, LIG3, LIMS2, LMO4, LMOD1, LRCOL1, LRRC17, LRRC59, LRRTM1, LRTOMT, LTAP1, LY6G6D, LY6G6F-LY6G6D, LYNX1, MACIR, MACO1, MAG, MAGED1, MAL, MAMSTR, MAP1LC3B, MAP6, MAPK3, MAPK7, MARS1, MARVELD1, MAZ, MBOAT2, MCAM, MED15, MEN1, METTL9, MGARP, MGAT4B, MGLL, MICU2, MLC1, MLX, MMACHC, MMP17, MPHOSPH10, MPO, MPZ, MRAP2, MRGPRF, MROH8, MRPL3, MRPL44, MRPS14, MRPS35, MSMB, MSRA, MTARC1, MTCH2, MTFR1L, MTSS2, MTX2, MYH11, MYL6, MYL9, MYZAP, NAA20, NAALADL1, NACAD, NAGS, NALF2, NBL1, NCS1, NDN, NDP, NDRG2, NECAB1, NES, NFATC4, NHLRC1, NHSL3, NIPSNAP1, NISCH, NKD2, NKX3-1, NLGN2, NNMT, NOA1, NOG, NONO, NOSTRIN, NPTX1, NRBP1, NRDC, NRM, NRTN, NSF, NT5DC2, NTRK1, NUDT7, NUDT9, NXN, NXNL2, NYAP1, OLA1, OLFML3, OPN1SW, OPTC, OR5K2, ORC5, OSR1, OSR2, OSTC, P2RX1, P2RX2, P3H3, P4HA2, PACC1, PAGE4, PARD6G, PBXIP1, PCCB, PCP4, PCSK2, PDCD2, PDE2A, PDK2, PDLIM2, PDLIM4, PDLIM7, PENK, PEX14, PFKP, PGD, PGF, PGM5, PGPEP1L, PGRMC1, PHF19, PHLDA3, PHYHIP, PHYHIPL, PI16, PI4K2A, PIANP, PIGF, PIGW, PINLYP, PIP5K1C, PIPOX, PITPNM3, PJA1, PJVK, PKD1, PLA2G2C, PLA2G5, PLAAT5, PLAC9, PLEKHO1, PLIN4, PLPP7, PMP2, PNCK, PNMA1, PNMA6E, PNMA8A, PNMA8B, PNMA8C, POLR2F, POLR3E, POLR3GL, POMC, POPDC2, PPIC, PPM1F, PPP1R12C, PPP1R14A, PPP1R1A, PPP1R3G, PPP3CA, PRDM8, PRKAG1, PRMT2, PROK1, PRRT1, PRRT4, PRRX2, PRSS57, PRX, PSAT1, PSMD6, PTGDS, PTH1R, PUS3, PXDC1, PYCR1, PYGB, QPRT, QRFPR, QSOX1, RAB12, RAB34, RABIF, RAI2, RARRES2, RARS1, RASA4, RASGEF1C, RASL11B, RASL12, RBFOX3, RBM45, RBP1, RBPMS, RBPMS2, RCOR2, RDH5, REEP1, REEP2, REPIN1, RERGL, RGN, RGS6, RGS9, RHOBTB2, RHOXF1, RILPL1, RIPK2, RIPOR1, RNASE4, RND2, RNF112, RNF149, RNF175, RNF41, RPL39L, RPP40, RPRM, RRAS, RSPO2, RTL5, RTL8B, RUSC1, RXYLT1, S100A3, S100A4, S100A6, S100B, SAMD11, SAMD14, SAMD5, SBDS, SBK1, SCARA3, SCOC, SCRG1, SDHAF3, SEL1L2, SELENBP1, SELENOM, SEMA3B, SERP1, SERP2, SGCA, SGCE, SH3BGRL, SH3RF2, SIX2, SLC10A3, SLC12A8, SLC1A6, SLC22A17, SLC22A2, SLC25A12, SLC25A17, SLC25A33, SLC27A2, SLC27A3, SLC2A4, SLC35A2, SLC35E4, SLC38A5, SLC46A1, SLC48A1, SLC4A3, SLC5A8, SLC6A13, SLC6A2, SLITRK2, SMARCA4, SMIM10, SMIM3, SMOC1, SMTN, SNCG, SND1, SNX21, SNX7, SOAT2, SORBS3, SORCS3, SOSTDC1, SPEG, SPRYD3, SPTBN2, SRSF9, SSTR4, ST6GALNAC6, STAC2, STEAP1, STMP1, STRADB, STRIP2, STT3A, STX19, STX1B, SURF4, SV2A, SYDE1, SYNDIG1, SYNM, SYVN1, TACR2, TAF7L, TAGLN, TAMALIN, TANGO2, TAX1BP3, TBC1D1, TBC1D10A, TBC1D30, TBL2, TBX2, TBX22, TCEAL1, TCEAL2, TCEAL4, TCEAL5, TCEAL7, TCF7L1, TCN2, TCP1, TEAD3, TEF, TENT5B, TES, TFG, TGFB1I1, TGFB3, TGM7, THAP11, THRA, THSD1, TIMP1, TMED4, TMEM108, TMEM109, TMEM158, TMEM221, TMEM240, TMEM268, TMEM37, TMEM39B, TMEM41B, TMEM69, TMEM8B, TMIE, TMSB15A, TMTC4, TNFSF12, TNMD, TNNI3K, TNS2, TP53INP2, TPD52, TPM1, TPM2, TPPP2, TPSG1, TRAF7, TRIM27, TRIM36, TRIM45, TRNP1, TSC22D3, TSG101, TSPAN13, TSPAN4, TSPYL2, TTLL12, TUBA1A, TUBB6, TUBG2, TULP1, TWIST2, TWNK, TXNDC2, UAP1, UBE2E1, UBE2N, UBE2QL1, UCK2, UCN2, UGT3A1, UNC13B, USP11, UTP18, VAMP5, VASP, VCP, VDAC1, VIPR2, VIT, VMA22, VPS26B, VPS37C, VSIG2, VWA1, WDR5B, WDR89, WFDC1, WFIKKN2, WFS1, WNT4, WNT5B, WTIP, XPNPEP2, YARS1, YBX2, YEATS4, YRDC, YWHAE, ZBTB7B, ZDHHC1, ZDHHC9, ZNF185, ZNF219, ZNF285, ZNF3, ZNF544, ZNF575, ZNF74, ZNF853, ZSCAN18
Column: Table2.XLS-module_black-OXSM
Caption: Click here for additional data file

Genes (1001): AADACL4, ABCC4, ABCG4, ABHD10, ACAA2, ACKR1, ACOT9, ACP1, ACP7, ACTA2, ACTB, ACTG2, ACTMAP, ACTR3B, ADAMTS15, ADAMTSL5, ADD1, ADH5, ADRA1D, ADRA2B, ADRA2C, ADRB3, AFAP1L2, AHDC1, AIF1L, AIFM2, AK2, AKIP1, AKNAD1, ALDH18A1, ALDH2, ALG6, ALG8, ALX3, ANAPC5, ANKDD1B, ANKRD35, ANKRD53, ANP32E, ANXA6, APBB1, APCDD1L, APMAP, APOM, AQP5, ARHGAP1, ARHGEF10L, ARHGEF25, ARHGEF26, ARHGEF4, ARL4A, ARLN, ARMCX1, ARMS2, ARRB1, ARSI, ASB2, ASF1A, ASF1B, ASIP, ASTN1, ATAD2, ATP5F1B, ATP6V1G1, ATPAF1, AURKB, B4GALNT1, B4GALT3, BARD1, BCAS4, BCHE, BEGAIN, BEND5, BHLHA9, BIRC5, BMERB1, BMPER, BPHL, BPI, BRCA1, BRCA2, BRINP2, BRMS1L, BUB1B, C12orf75, C16orf86, C1QL1, C1QL2, C1QTNF1, C1QTNF4, C1orf54, C1orf94, C22orf39, C2orf15, C3orf18, C9orf50, C9orf85, CA11, CA9, CABP1, CACNA1H, CALM1, CAMKK2, CANT1, CAPZA3, CAVIN1, CAVIN3, CBX5, CBX8, CCBE1, CCDC102A, CCDC69, CCDC8, CCDC81, CCDC9B, CCK, CCL21, CCN5, CCNB2, CCNE1, CCP110, CCT2, CCT8, CD248, CD59, CD99L2, CDC20, CDC25A, CDC25B, CDCA3, CDCA8, CDH19, CDK1, CDK4, CDKN1A, CDKN1B, CDKN1C, CDKN2A, CDKN2C, CDKN3, CEND1, CENPE, CENPM, CES1, CFD, CHEK1, CHEK2, CHRDL2, CHRNA4, CHST12, CIAO2A, CIB2, CISD2, CIT, CKS1B, CKS2, CLCNKB, CLDN5, CLEC3B, CLIP2, CLU, CMA1, CMTM5, CNN1, CNOT11, CNOT9, CNRIP1, CNTFR, COL13A1, COL23A1, COL6A2, COLEC10, COPG1, COPZ2, COX4I2, COX7A1, CPNE6, CPT2, CRIP3, CRYGD, CSE1L, CSPG4, CSRP1, CTCF, CTF1, CTIF, CTPS1, CTSG, CUEDC1, CYB5R2, CYB5R3, CYP11A1, CYP27A1, CYS1, CYTL1, DACT3, DAP3, DAPK3, DBNDD2, DCAF11, DCAF6, DCK, DCLRE1B, DCTPP1, DDX19B, DDX39A, DEK, DENND2A, DEPDC1, DES, DGLUCY, DIAPH3, DKK3, DKKL1, DLG4, DLGAP5, DLX1, DMPK, DMWD, DNAAF2, DNAJB5, DNAJC15, DNASE1L1, DNMT1, DOK4, DOLPP1, DONSON, DORIP1, DPAGT1, DPH2, DPT, DSCC1, DSTN, DTX3, DUSP15, DUT, DYSF, E2F8, EARS2, ECRG4, EDN3, EED, EFEMP2, EFHD1, EFS, EGFL6, EHBP1L1, EHD2, EIF1B, EIF2AK1, EIF2S1, ELANE, EMILIN1, EMP3, EN2, ENO2, ENOPH1, EPCAM, EPHA10, EPHB1, EPHB6, ERP44, ESPL1, ESPNL, ESRP2, EXOSC8, EZH2, F10, F7, FABP3, FAIM2, FAM107A, FAM117B, FAM124A, FAM162B, FAM163A, FAM178B, FAM228A, FAM229B, FAM50B, FAM86B2, FANCF, FASTKD4, FATE1, FBLN1, FBXL22, FBXO31, FCRLB, FEZ1, FEZ2, FGFR4, FGFRL1, FHIP2B, FHL3, FLNA, FLYWCH1, FOLH1, FOXA1, FOXD2, FST, FSTL3, FXYD1, FXYD6, GABARAPL1, GABRQ, GAL3ST3, GALNT9, GALR1, GATA5, GCK, GFRA3, GGPS1, GINS1, GINS3, GINS4, GJC2, GLIS1, GNA11, GNAL, GNAZ, GNB5, GNG7, GNG8, GNL2, GNL3, GPC1, GPR37L1, GPR42, GPX3, GRAMD1A, GRID1, GRIK5, GRSF1, GSG1L, GSPT1, GSTM3, GSTM4, GSTM5, GYG2, GYPC, H1-0, H2AX, H2AZ1, H2BC15, H4C9, HABP4, HACD1, HAMP, HAPLN2, HAT1, HBA2, HDAC5, HDLBP, HELLS, HHIPL1, HIPK4, HLCS, HMCN2, HMGA1, HMGB2, HMGB3, HMGCLL1, HMGXB3, HMMR, HNRNPC, HNRNPD, HNRNPL, HOGA1, HOXA7, HOXC6, HPD, HPS1, HSP90AB1, HSPA8, HSPA9, HSPB1, HSPB8, HTRA1, HUS1, ICA1, ID4, IFI27L2, IGFBP4, IGFBP6, IGSF1, IL17B, IL17RE, IL36R, ILF2, ILF3, ING3, INMT, IPO7, ISCU, ISM2, ISYNA1, ITGA7, ITGB1BP2, ITM2C, ITPKA, JAM3, JPH2, JPT1, JPT2, KANK4, KCNA5, KCNE4, KCNF1, KCNH2, KCNIP3, KCNJ8, KCNMB1, KCNQ4, KCTD11, KCTD17, KCTD2, KDELR2, KIF18B, KIF22, KIF2C, KIF4A, KLF17, KLHL21, KLHL25, KPNA2, KRABD1, KRT14, KRT222, KRT32, KRT9, L1CAM, LACTB, LAMB2, LAPTM4A, LARP6, LASP1NB, LBR, LDHB, LEO1, LGALS1, LGALS3, LGI3, LGI4, LGR6, LIG1, LIG3, LIMS2, LMNB1, LMO4, LMOD1, LRCOL1, LRRC17, LRRC59, LRRTM1, LRTOMT, LTAP1, LUC7L3, LY6G6D, LY6G6F-LY6G6D, LYAR, LYNX1, MACIR, MACO1, MAD2L1, MAG, MAGED1, MAL, MAMSTR, MAP1LC3B, MAP6, MAPK3, MAPK7, MARS1, MARVELD1, MAZ, MBOAT2, MCAM, MCM2, MCM3, MCM4, MCM5, MCM6, MCM7, MED15, MELK, MEN1, METTL9, MGARP, MGAT4B, MGLL, MICU2, MKI67, MLC1, MLH1, MLX, MMACHC, MMP17, MMS22L, MPHOSPH10, MPO, MPZ, MRAP2, MRE11, MRGPRF, MROH8, MRPL3, MRPL44, MRPS14, MRPS35, MSH2, MSMB, MSRA, MTARC1, MTCH2, MTFR1L, MTHFD2, MTSS2, MTX2, MXD3, MYBL2, MYC, MYH11, MYL6, MYL9, MYZAP, NAA20, NAA38, NAALADL1, NACAD, NAGS, NALF2, NAP1L1, NASP, NBL1, NBN, NCAPD2, NCS1, NDN, NDP, NDRG2, NECAB1, NES, NFATC4, NHLRC1, NHSL3, NIPSNAP1, NISCH, NKD2, NKX3-1, NLGN2, NME1, NNMT, NOA1, NOG, NOLC1, NONO, NOP56, NOSTRIN, NPTX1, NRBP1, NRDC, NRM, NRTN, NSF, NT5DC2, NTRK1, NUDT21, NUDT7, NUDT9, NUP107, NUP153, NUP205, NXN, NXNL2, NYAP1, OLA1, OLFML3, OPN1SW, OPTC, OR5K2, ORC2, ORC5, ORC6, OSR1, OSR2, OSTC, OXSM, P2RX1, P2RX2, P3H3, P4HA2, PA2G4, PACC1, PAGE4, PAICS, PAN2, PARD6G, PBXIP1, PCCB, PCNA, PCP4, PCSK2, PDCD2, PDE2A, PDK2, PDLIM2, PDLIM4, PDLIM7, PDS5B, PENK, PEX14, PFKP, PGD, PGF, PGM5, PGPEP1L, PGRMC1, PHF19, PHF5A, PHLDA3, PHYHIP, PHYHIPL, PI16, PI4K2A, PIANP, PIGF, PIGW, PINLYP, PIP5K1C, PIPOX, PITPNM3, PJA1, PJVK, PKD1, PLA2G2C, PLA2G5, PLAAT5, PLAC9, PLEKHO1, PLIN4, PLK1, PLK4, PLPP7, PMP2, PMS2, PNCK, PNMA1, PNMA6E, PNMA8A, PNMA8B, PNMA8C, PNN, POLA2, POLD1, POLD2, POLD3, POLE, POLE4, POLR2F, POLR3E, POLR3GL, POMC, POP7, POPDC2, PPIC, PPM1D, PPM1F, PPP1R12C, PPP1R14A, PPP1R1A, PPP1R3G, PPP1R8, PPP3CA, PRDM8, PRDX4, PRIM2, PRKAG1, PRKDC, PRMT2, PROK1, PRPS1, PRRT1, PRRT4, PRRX2, PRSS57, PRX, PSAT1, PSIP1, PSMC3IP, PSMD6, PTGDS, PTH1R, PTTG1, PUS3, PXDC1, PYCR1, PYGB, QPRT, QRFPR, QSOX1, RAB12, RAB34, RABIF, RACGAP1, RAD1, RAD21, RAD50, RAD51AP1, RAD51C, RAI2, RAN, RANBP1, RARRES2, RARS1, RASA4, RASGEF1C, RASL11B, RASL12, RBBP7, RBFOX3, RBM45, RBP1, RBPMS, RBPMS2, RCOR2, RDH5, REEP1, REEP2, REPIN1, RERGL, RFC1, RFC2, RFC3, RGN, RGS6, RGS9, RHOBTB2, RHOXF1, RILPL1, RIPK2, RIPOR1, RNASE4, RNASEH2A, RND2, RNF112, RNF149, RNF175, RNF41, RPA1, RPA2, RPA3, RPL39L, RPP40, RPRM, RRAS, RRM2, RSPO2, RTL5, RTL8B, RUSC1, RXYLT1, S100A3, S100A4, S100A6, S100B, SAMD11, SAMD14, SAMD5, SBDS, SBK1, SCARA3, SCOC, SCRG1, SDHAF3, SEL1L2, SELENBP1, SELENOM, SEMA3B, SERP1, SERP2, SGCA, SGCE, SH3BGRL, SH3RF2, SHMT1, SIX2, SLBP, SLC10A3, SLC12A8, SLC1A6, SLC22A17, SLC22A2, SLC25A12, SLC25A17, SLC25A33, SLC27A2, SLC27A3, SLC2A4, SLC35A2, SLC35E4, SLC38A5, SLC46A1, SLC48A1, SLC4A3, SLC5A8, SLC6A13, SLC6A2, SLITRK2, SMARCA4, SMC1A, SMC3, SMC4, SMC6, SMIM10, SMIM3, SMOC1, SMTN, SNCG, SND1, SNRPB, SNX21, SNX7, SOAT2, SORBS3, SORCS3, SOSTDC1, SPAG5, SPC24, SPC25, SPEG, SPRYD3, SPTBN2, SRSF1, SRSF2, SRSF9, SSRP1, SSTR4, ST6GALNAC6, STAC2, STAG1, STEAP1, STMN1, STMP1, STRADB, STRIP2, STT3A, STX19, STX1B, SURF4, SUV39H1, SV2A, SYDE1, SYNCRIP, SYNDIG1, SYNM, SYVN1, TACC3, TACR2, TAF7L, TAGLN, TAMALIN, TANGO2, TAX1BP3, TBC1D1, TBC1D10A, TBC1D30, TBL2, TBX2, TBX22, TCEAL1, TCEAL2, TCEAL4, TCEAL5, TCEAL7, TCF19, TCF7L1, TCN2, TCP1, TEAD3, TEF, TENT5B, TES, TFG, TFRC, TGFB1I1, TGFB3, TGM7, THAP11, THRA, THSD1, TIMELESS, TIMP1, TIPIN, TK1, TMED4, TMEM108, TMEM109, TMEM158, TMEM221, TMEM240, TMEM268, TMEM37, TMEM39B, TMEM41B, TMEM69, TMEM8B, TMIE, TMPO, TMSB15A, TMTC4, TNFSF12, TNMD, TNNI3K, TNS2, TOP2A, TP53, TP53INP2, TPD52, TPM1, TPM2, TPPP2, TPSG1, TRA2B, TRAF7, TRIM27, TRIM36, TRIM45, TRIP13, TRNP1, TSC22D3, TSG101, TSPAN13, TSPAN4, TSPYL2, TTLL12, TUBA1A, TUBB, TUBB6, TUBG1, TUBG2, TULP1, TWIST2, TWNK, TXNDC2, UAP1, UBE2E1, UBE2N, UBE2QL1, UBE2S, UBE2T, UBR7, UCK2, UCN2, UGT3A1, UNC13B, UNG, USP1, USP11, UTP18, VAMP5, VASP, VCP, VDAC1, VIPR2, VIT, VMA22, VPS26B, VPS37C, VSIG2, VWA1, WDR5B, WDR89, WDR90, WEE1, WFDC1, WFIKKN2, WFS1, WNT4, WNT5B, WTIP, XPNPEP2, XPO1, XRCC6, YARS1, YBX2, YEATS4, YRDC, YWHAE, ZBTB7B, ZDHHC1, ZDHHC9, ZNF185, ZNF219, ZNF285, ZNF3, ZNF544, ZNF575, ZNF74, ZNF853, ZSCAN18, ZW10
Column: Table2.XLS-genes_related_to_E2FTarget-AURKA
Caption: Click here for additional data file

Genes (160): ACAP1, ADRM1, AHSA1, AIM2, APOL3, ARHGAP10, ATM, ATP10D, B2M, BIRC3, BRIP1, C1GALT1C1, C3AR1, CASP3, CASQ1, CAVIN2, CCL20, CCL3L1, CCL4, CCL5, CCNB1, CCR2, CCR5, CCR7, CCT6B, CD14, CD160, CD2, CD27, CD274, CD300E, CD37, CD3D, CD3E, CD3G, CD55, CD69, CD72, CD86, CD8A, CETN3, CFLAR, CLEC5A, CMKLR1, CSE1L, CTLA4, CXCR4, DAPP1, DARS1, DOCK9, DUSP2, ESCO2, ETS1, EXO1, EXOC6, EXOSC9, EZH2, FCGR2A, FCGR2B, FCGR3A, FCRL6, FERMT3, FLT3LG, FOXP3, GDE1, GEMIN6, GNLY, GPSM3, GPT2, GZMA, GZMH, GZMK, GZMM, HAPLN3, HAVCR2, HLA-A, HLA-B, HLA-C, HLA-DMB, HLA-DPA1, HLA-DPB1, HLA-E, HLA-F, IARS1, ICOS, IDO1, IFI16, IL18BP, IL2RB, IL34, IL4R, ITGA4, ITGAL, ITGAM, KIF11, KNTC1, L1CAM, LAG3, LCK, LIME1, LIPA, LRP1, LRRC42, LTK, MARCO, MMP12, MNDA, MPZL1, MRC1, MS4A6A, NCOA4, NEFL, NFKBIA, NKG7, NUF2, PARVG, PDCD1, PDCD1LG2, PDGFRL, PELO, PIK3IP1, PLEK, PRC1, PRSS23, PSAP, PSAT1, PTGER2, PTGES2, PTGIR, PTGS1, PTRH2, REPS1, RGS1, RTKN2, S100A8, S100A9, SAMSN1, SCG2, SELL, SETD7, SIGLEC14, SIGLEC6, SIK1, ST8SIA4, STAB1, TAL1, TAP1, TAP2, TFEC, TIGIT, TIMM13, TIPIN, TPK1, TRAT1, TRIB2, UQCRB, USP9Y, WIPF1, ZAP70, ZCRB1
Column: Table8.XLS-IPS_genes-GENE
Caption: Click here for additional data file

Genes (19): B2M, CD27, CD274, CTLA4, HAVCR2, HLA-A, HLA-B, HLA-C, HLA-DPA1, HLA-DPB1, HLA-E, HLA-F, ICOS, IDO1, LAG3, PDCD1LG2, TAP1, TAP2, TIGIT
Column: Table8.XLS-IPS_genes-NAME
Caption: Click here for additional data file

Paper: PMC9045651
